Gene lists read by software from the paper's tables and supplementary files (Rummagene). Names were converted to human gene symbols, whatever the organism studied; row order is not kept.

Genes (358): MAP2K2 MAP4K4 PIP5K1A CDK2 PTK2 TNK1 ZAP70 CAMK2B VRK2 MYLK4 MST1R FLT1 CAMK1G TIE1 LCK FGFR1 CILK1 MYLK2 CSNK1E TLK1 BMX GSK3A STK25 AKT1 MAP3K1 MARK2 CDK17 FRK TAOK1 TAOK2 PIK3CG FGFR4 RIOK1 RIOK2 FYN MAP4K3 CSNK1D DMPK SIK3 MELK MAPK15 MAPK9 IRAK1 HIPK3 TEK PRKCQ CLK4 BLK MAP3K5 NLK HIPK1 CDK3 MARK1 AKT3 CDKL5 CDK15 PIM3 PIP4K2C CDC42BPB EPHA5 KDR CSNK2A1 PIK3CB LIMK1 NTRK3 PRKD3 PIK3C3 TNK2 PHKG2 CSNK1A1L ULK1 PTK6 TRPM6 SIK2 PIKFYVE GRK7 GAK GRK3 ULK2 PAK5 BUB1 PIK3CD ACVR2A MAPKAPK5 MYO3A PDPK1 NEK3 CSNK2A2 HIPK4 MAP3K3 ERBB4 LIMK2 EPHB6 PIM1 CDKL2 ROS1 FGFR3 CAMK4 ITK DYRK2 NEK11 DAPK3 EPHB4 NEK1 ALK MAP2K5 ROCK1 MAP4K2 TESK1 CDKL3 EIF2AK1 MAP3K15 CDC42BPG MAK MAPK7 TBK1 SLK GSK3B HCK PRKCH FER EPHA2 CDC42BPA CAMK1 CHUK CDK11A CAMK2G RET SRPK2 WNK4 STK3 WNK1 FES SGK1 IKBKB EIF2AK2 MAP3K2 NEK5 NEK6 NUAK2 CLK1 TTK CHEK2 CAMKK2 NEK2 MTOR LATS1 HIPK2 AAK1 PAK4 PRKG2 ACVR2B CSNK1G1 RIPK2 LRRK2 NTRK2 STK10 MAP3K20 MET FGFR2 MAP3K9 IGF1R CSK CASK STK16 WNK3 RPS6KB1 CDK4 NEK4 PRKX CDKL1 MARK3 CHEK1 PIM2 MAP3K13 AURKC RIOK3 PAK3 MAP4K5 NTRK1 TAOK3 SYK PHKG1 PLK4 STK32B MINK1 CSNK1G3 STK38L MAP4K1 CSF1R EPHA7 PDGFRB MAP2K3 PTK2B RIPK4 NIM1K FGR ULK3 AXL PRKD2 PKMYT1 RAF1 NEK9 IRAK3 TSSK1B AURKB PRKG1 CAMKK1 PRKCD ACVRL1 PRKCE STK11 INSRR DDR2 TYRO3 TGFBR2 MAP2K7 STK39 ERN1 STK33 SRPK3 ACVR1B PAK1 CDK7 WEE2 STK26 DDR1 MKNK1 CIT PLK1 EPHA8 LYN CDK8 SNRK KIT COQ8B DYRK1A PRKCI ACVR1 SBK1 DCLK3 BRSK2 PKN1 NEK7 MAP2K1 TEC PKN2 GRK4 EPHA4 EPHB1 TLK2 CDK13 LTK TXK RIPK1 HUNK CSNK1G2 EPHB3 PIK3C2G MAST1 SGK2 BMPR2 MAP3K19 BTK STK32C FLT4 EPHA1 WNK2 MARK4 NUAK1 BRSK1 BRAF OSR1 CDK11B MAPK1 CAMK1D STK36 DYRK1B PLK3 DCLK1 FLT3 ABL2 EGFR MAPK3 MST1 PLK2 MYLK PAK2 CDK18 CAMK2A BMP2K MYO3B IRAK4 PI4KB BMPR1A MKNK2 PRKD1 CDK9 CDK5 PAK6 DSTYK STK35 SGK3 CAMK2D MAP3K4 ANKK1 IKBKE WEE1 DAPK1 MATK STK24 TNNI3K CDK14 ERBB2 BMPR1B STK17A PIK3CA STK32A CLK2 INSR SRMS MAP3K10 MAPK8 DCLK2 PDGFRA PIK3C2B MAPK10 EPHB2 COQ8A NEK10 CDK16 MAP3K6 SRPK1 PIP5K1C TGFBR1 TNIK STK17B GRK2 MAP2K6 EPHA3 AURKA MUSK GRK1 EPHA6 ROCK2 PIP4K2B ERBB3 MERTK SRC MAP2K4 CSNK1A1 LATS2 MAP3K11 DAPK2 CLK3 AKT2 MAPKAPK2 TSSK3
Column: IPHB_A_2038207_SM3200.xlsx-RIL035-01-p-00001_Data_Report-4-DiscoveRx_Gene_Symbol
Caption: Supplemental Material  Click here for additional data file

Genes (388): SRMS CDKL1 EPHA1 MELK TLK1 WEE1 PRKCH SYK MAPK13 CSNK2A2 PRKD3 LATS2 TEK CDKL3 MAP3K6 BRSK2 MAPK15 NEK4 MAP3K12 TAOK3 AKT2 PAK3 PRKCQ SBK1 TSSK1B RIOK2 CDK16 PKN1 MAP3K13 CAMK2B ERBB3 NEK1 GRK1 ERBB2 PAK6 PRKCE HIPK1 WNK1 DCLK2 MAP3K3 STK3 FGFR1 PNCK BUB1 PIK3C2B TIE1 MAP3K14 STK11 ABL1 EPHB2 CHEK2 MAP3K2 WNK2 RPS6KA6 PIK3CD BMPR1A MAP3K11 MET TNK1 FER PIM3 PRKX CSNK1G2 ERN1 NEK9 PIP5K1A CSNK1D SRPK1 CSNK1A1 PRKD1 MYLK2 PRKACB CDK5 EGFR HCK STK25 PRKAA1 RPS6KA2 MAP3K15 PIP4K2B GRK4 PLK2 INSRR MYLK3 ACVR1 JAK1 EPHA6 CDK3 CLK2 PAK4 EPHA2 LATS1 IRAK4 EIF2AK1 NEK11 AURKA DDR1 BMX FLT1 ULK3 STK32A STK39 ALK CAMK1D MAP3K10 TGFBR1 WNK3 SIK1 CDK2 SRC CAMK2D LRRK2 MERTK BRAF CSNK1E SGK1 MAPKAPK5 PTK2B TAOK2 HIPK2 MAP3K4 FGFR3 MYLK4 RIPK4 MYLK DAPK1 PIK3CA KIT MAP3K9 FGR MUSK STK17A MYO3B BTK ITK COQ8A HIPK3 CAMK1 LYN DAPK2 MAPK10 DDR2 ERBB4 NEK3 EPHB4 CDKL5 LCK MKNK2 PLK3 ACVRL1 CSNK1G1 BMPR2 RPS6KA1 GRK3 PIM1 EPHA8 STK38L CSNK1A1L DCLK1 ROCK2 CDK9 PAK5 CSF1R MAPK4 CAMK2A DSTYK CSNK1G3 WEE2 JAK2 TRPM6 EPHA5 CAMKK1 STK35 RAF1 MAPK14 EPHA4 FYN GSK3A STK26 RIPK2 MAP4K3 TAOK1 MAP3K7 PRKG2 PTK2 CHUK CDK11A CDC42BPB AKT1 MAP2K7 OXSR1 MAPK3 YES1 HUNK MAP2K1 IKBKE AURKB DYRK1B MAPK1 MARK3 SGK2 MAK TLK2 EPHB1 DAPK3 FGFR4 MAP3K19 MAPK7 CDK4 PHKG1 PIP4K2C RIPK1 CDKL2 PIK3CB PRKD2 RPS6KA5 CDC42BPG TYRO3 MAST1 FRK NTRK2 NEK6 CAMKK2 GAK EPHB3 NTRK3 ACVR2A IRAK1 CAMK2G LIMK1 PTK6 DYRK2 MARK4 STK33 CDK19 CDK14 TNIK IRAK3 MAP3K20 GRK7 KDR ABL2 EIF2AK2 MAPK8 PRKCD CDC42BPA PLK4 RIOK1 CDK13 CDK17 RPS6KB1 PAK1 MARK1 CDK11B TNNI3K NTRK1 BRSK1 DYRK1A TESK1 STK24 MKNK1 STK32C STK4 CASK PRKG1 ULK1 MYO3A TEC MAP3K1 NEK7 CHEK1 AKT3 BMPR1B CSK PKN2 FES TSSK3 CSNK2A1 MAPKAPK2 NEK5 JAK3 MAP3K5 RIOK3 MAP2K2 SIK2 EIF2AK4 PIK3C3 MAPK11 PRP4K PIK3CG PI4KB MINK1 TTK CAMK4 HIPK4 ACVR2B TGFBR2 BLK MAP4K2 IKBKB MAP4K4 MAP4K5 MAPK6 ZAP70 AURKC MAP2K3 LIMK2 STK36 GRK2 MAP2K4 SRPK2 TNK2 STK16 MAPK9 ULK2 LTK TXK AXL FGFR2 IGF1R EPHA7 INSR PDGFRB STK17B NLK SGK3 TBK1 RPS6KA3 PHKG2 DCLK3 MAPK12 DMPK CIT PDGFRA PRKCI EPHB6 PLK1 TYK2 CDK18 PIKFYVE NEK10 PRKAA2 CLK3 EPHA3 SNRK CLK1 MATK CDK8 CDK15 CDK7 VRK2 ROCK1 CILK1 PRKACA ACVR1B MAP2K5 ROS1 MAP2K6 NUAK1 MST1R FLT3 MAP4K1 COQ8B SRPK3 PDPK1 PKMYT1 CLK4 ANKK1 STK38 PIP5K1C NUAK2 MARK2 BMP2K MTOR STK10 RPS6KA4 NEK2 PAK2 AAK1 PIM2 SLK PIK3C2G RET FLT4 STK32B CAMK1G WNK4 GSK3B
Column: IPHB_A_2038207_SM3200.xlsx-RIL035-01-p-00001_Data_Report-4-Entrez_Gene_Symbol
Caption: Supplemental Material  Click here for additional data file

Paper: PMC8903779
